Paper: PMC8534328
Gene lists read by software from the paper's tables and supplementary files (Rummagene). Names were converted to human gene symbols, whatever the organism studied; row order is not kept.

Column: entropy-23-01271.nxml--Overlapping_Proteins
Caption: frequently in the clusters was investigated with reference to previous studies, as described in **Table 7**  Functions of overlapping proteins with high frequency in the clusters generated by GESTRING GE UnweightedRAB1ARAB1BITSN1ITSN2CALM1CALM2CALM3
Genes (7): CALM1, CALM2, CALM3, ITSN1, ITSN2, RAB1A, RAB1B
